Paper: PMC4251933
Gene lists read by software from the paper's tables and supplementary files (Rummagene). Names were converted to human gene symbols, whatever the organism studied; row order is not kept.

Column: 12864_2014_6700_MOESM1_ESM.xlsx-Sheet1-SNP_Codon
Caption: intermediate frequency in male pools at the same position using SnpEff and SnpSift [30, 3**1**]  Additional file 1: Putative functional mutations outside the proposed inversion. List of the genes outside the inversion that contain a stop codon or splice site alteration that was in intermediate frequency in males and fixed or nearly fixed in females. There were no start codon alterations meeting these requirements found outside of the proposed inversion. (XLSX 40 KB)
Genes (5): CGA, GC, TAT, TBX1, TSHZ1
